Paper: PMC3861491
Gene lists read by software from the paper's tables and supplementary files (Rummagene). Names were converted to human gene symbols, whatever the organism studied; row order is not kept.

Column: pone.0083218.s007.docx-0-Gene_name
Caption: the 288 genes that are differentially expressed in two or more cell lines overlap (**Table S4**)  List of 27 genes to which RUNX2 was found to bind by chromatin immunoprecipitation and genes found to be differentially expressed in the present study in two or more cell lines after RUNX2 overexpression. (DOCX)  Click here for additional data file
Genes (26): FAT1 SNAPC1 KLF5 GADD45A SVIL LACC1 ADAMTS5 MCM3 RSRC2 CTH CDC6 SERPINA6 MMP14 SLC3A2 GLRX TBC1D5 TSC22D1 NOCT ANKRD28 DPYSL3 NCAPD2 KLF9 MCM2 ABL2 CCNL1 PPM1D
